Paper: PMC8455689
Gene lists read by software from the paper's tables and supplementary files (Rummagene). Names were converted to human gene symbols, whatever the organism studied; row order is not kept.

Column: main.nxml--Genes
Caption: genetic etiology of NDM, which is associated with inheritance pattern, phenotypic, and clinical characteristics (**Table 1**)  List of documented genes enrolled for diagnosis in NDM childrenKCNJ11ABCC8EIF2AK3SLC19A2WFS1INS16q24 (PLAGL1 &HYMA1)GATA6GCKFOXP3GLIS3IER3IP1MNXINEURODINEUROG3NKX2-2PDXI (IPFI)RFX6STAT3GATA4HNF1βSLC2A2
Genes (16): SLC2A2, WFS1, GLIS3, NKX2-2, IER3IP1, EIF2AK3, KCNJ11, GATA4, FOXP3, NEUROG3, ABCC8, RFX6, GATA6, GCK, SLC19A2, STAT3
